Source: Rummagene, which extracts columns of genes from supplementary tables. Genes are given as human symbols even where the study used another organism, and not in the table's order.

Genes (307): ABCA8, ABHD2, ACOT2, ACSL6, ADAM12, ADAMTS2, ADARB1, ADCY6, ADCY7, ADCY9, ADGRA2, ADGRL4, ALAD, ANPEP, ANTXR1, AOPEP, AP1S1, AP5S1, APH1B, ART1, ATP10D, ATP2C1, ATP7A, ATXN1, BACE1, BCL3, BDKRB1, BMP1, BNC1, BTN3A3, C1R, CA12, CASP4, CASP7, CASP8, CAST, CAVIN1, CCN4, CCPG1, CD44, CD58, CDKN2A, CDKN2C, CEBPD, CEMIP, CFH, CHI3L1, CHST5, CLIC3, CLN5, CMKLR2, COL11A1, COL14A1, COL5A1, COL6A1, COL6A2, COL6A3, COL8A1, COPZ2, CRAT, CREB3L1, CREM, CSAD, CTIF, CTSZ, CUL5, DCN, DDIT3, DDR2, DIRAS3, DIXDC1, DKK3, DLC1, DNAJB2, DNAJB4, DNAJC1, DNASE1L1, DYNC2LI1, DZIP1, EFEMP1, EGFR, EHBP1L1, EHD2, ELL2, EMC1, EMILIN1, EMP1, ENG, EPAS1, ERAP1, EVI5, EXOC3, FAM168A, FAP, FAS, FBLN5, FBN1, FBXL5, FCHSD2, FH, FKBP10, FKTN, FLI1, FN1, FOSL2, FOXD1, FSTL3, FZD1, GADD45B, GALNS, GAS1, GAS6, GBP1, GHR, GLIPR1, GLS, GOLGA1, GOSR2, GPC1, GPR137B, GRK5, GSDME, HEG1, HGF, HMOX1, HNMT, HOXA10, HOXA9, HRH1, HSPA12A, HSPB6, HSPB7, IDUA, IFFO1, IFI16, IGFBP7, IL10RB, IL11RA, IL1R1, IL6ST, IL7, INHBA, IQCE, IRF2, IRF9, ITPR1, ITPR2, JUNB, KAT2B, KCTD12, KLF9, KLHL22, KRR1, LAMP2, LHCGR, LOX, LOXL2, LRP1, LRP12, LRRFIP2, LTBP1, LTBP3, LTBR, MAN1B1, MAP1A, MBD2, MBNL2, MBOAT2, MED8, MEIS1, MET, MLLT3, MMP14, MMP19, MOXD1, MVP, MXD4, NAV3, NFIC, NFX1, NLRP1, NNMT, NNT, NOTCH2, NR2F1, NR2F2, NR3C1, NRIP1, NRP1, NT5E, P3H3, PAMR1, PCOLCE, PDE4DIP, PDE8A, PDGFRA, PDGFRB, PDLIM4, PELO, PIGB, PLA2G4A, PLAGL1, PLAT, PLAUR, PLP2, PLSCR4, PLXNA3, PMM1, PNPO, PRKD1, PROS1, PTGES, PTGS2, PTX3, RAB27A, RAB32, RASSF1, RCN3, RECK, RFTN1, RGL1, RGS4, RHOBTB1, RHOBTB3, RIN2, RIN3, RNASE4, RNF128, RPS6KA2, RPS6KA3, RRAS, RUNX1, SAMD4A, SCML1, SCRG1, SEL1L, SERPINE1, SFXN3, SGCD, SH2D4A, SIK2, SIL1, SIRPA, SLC10A3, SLC12A8, SLC16A3, SLC16A7, SLC1A4, SLC25A14, SLC31A2, SLC35E1, SLC35H1, SMPD1, SMTN, SNAI2, SNX1, SNX19, SOAT1, SP100, SP110, SPHK1, SQOR, SRR, SSPN, STARD13, STAT1, STK17B, STS, STX12, SULF1, SYNE3, SYNJ2, SYNPO, TACC1, TAF6L, TBX3, TCIRG1, TFAP2A, TFPI, TGFBI, TGM2, THBS1, THBS3, TIMP3, TK2, TM4SF1, TMEM132A, TNC, TNFAIP3, TNFRSF11B, TNS1, TOM1, TRADD, TRIM68, TRIO, TTC3, TWSG1, TYRP1, USE1, VDR, VEGFC, WDR13, WNT5A, ZBTB1, ZBTB7A, ZEB1, ZFYVE9
Column: pmed.0020161.st002.xls-Sheet1-Gene_Symbol
Caption: increase, p < 0.001, and notch homolog 2 (2.9-fold increase, p < 0.001) . **Table S2**  List of Shared GenesList of 421 genes that are shared between primary and hESC-derived mesenchymal precursors but significantly different from undifferentiated hESCs (see main text for details).(107 KB XLS)  Click here for additional data file

Paper: PMC1160574
